Paper: PMC10636040 (part 3 of 3)
Source: Rummagene, which extracts columns of genes from supplementary tables. Genes are given as human symbols even where the study used another organism, and not in the table's order.

Column: 41467_2023_42636_MOESM9_ESM.xlsx-11w_Vs_30m_Tcell-GeneID
Caption: 11-week vs 30-month and 12-week vs 30-month (FDR < 0.01; Fig. 6C, Supplementary Dataset **S5)**  Supplementary Dataset 5
Genes (915): YY1AP1, FAM53C, TANGO2, ABHD14B, SOCS2, WNK1, MARS1, SCAMP3, ASXL1, CAMKK2, DLG1, UBE2E3, PIGP, PRKCB, CRIPT, NUP153, MBOAT7, MON2, BFSP2, ZNF580, COPS7B, SMAD2, NDUFV3, PANK2, FAM111A, FGD4, GNAI2, MRPL51, LSR, YWHAZ, HACL2, DGKA, ESYT2, DGCR8, MBD5, BMPR1B, SHISA5, IFTAP, NUDT4, ERCC1, HIPK1, EIF4A2, DDHD1, INPP5F, RNF111, SLC25A38, RCOR3, PIK3R1, ATP2B4, CLDND1, OXLD1, FOXO4, HAGHL, PLCXD1, FOS, PCF11, NR3C1, SORL1, ARID4A, DNAJC21, TRIM47, MAT2B, WDR5, TTC31, DNAJC27, PNRC1, NSD1, PNPO, ANTXR2, PSIP1, ATP2A1, TRRAP, LYSMD2, MIB2, DOCK8, SPINT2, SCYL1, MTX1, ZNF384, TGIF1, RIC8A, BROX, CXXC5, PKP4, SCAF11, ACLY, RASGRP2, CFAP68, GRAMD1A, DPH1, KANSL1, NOP2, TRAPPC10, TCAIM, TBXAS1, SLC43A2, POLR2A, NDUFC1, ADAM10, CCSER2, PAWR, ARMC6, LAIR2, GSN, TYMP, SIT1, MYADM, ABCA7, ESRRA, PPM1K, ZEB2, LRIG1, ALG13, TM7SF2, CHEK1, NABP1, CYRIB, FYTTD1, GRAP2, FBXW7, LARP7, ETV6, TBC1D17, CAST, TMEM254, SCML4, COL9A3, CCND3, ING3, DHRS4L2, RBM14, ALKBH5, UBXN2A, SLFN12, MAZ, SLC37A1, EPC1, STX10, DOCK10, LIN54, ANKRD12, PGAP2, SNU13, KLRG1, CCDC9, ADAMTS17, RNF166, DLEU7, TOP1MT, CAMTA2, LANCL2, LTBP4, CDC27, SNAPC2, TSEN34, TFCP2, EBAG9, HMBS, FOXJ2, PTPRM, SLC16A3, MAGED2, FAIM, UBE2E1, PPM1M, TACC1, CD244, AUTS2, CEMIP2, POLE4, RUSC1, SLF2, TBCD, PGGHG, CKAP2, CYB561D2, OSBPL9, GMFG, KLHL8, TBC1D22A, SPNS3, CELF2, ZBTB10, IWS1, RNFT2, ARMH1, UBALD2, PRXL2B, ASH2L, SPATA13, HEATR3, FBRS, SH3TC1, BBX, CLASP2, DSE, EEF1D, CERT1, GADD45B, TSPAN14, WIPF1, WDR37, SLC39A1, GRAMD2B, PLCL1, RUFY1, MYNN, CTNNB1, MCRS1, ACAT2, STT3B, RTN4, SMARCA2, BANP, INPP1, POM121, HLA-DMA, NFKBIA, SNTB2, CASC3, SPART, PRDM2, GABARAP, TSC2, MAP3K8, SSH2, SLC25A25, GRK4, RNPEPL1, HSPE1, SMG8, MAP7, MSL3, YIPF2, LYPLA1, TTC39C, TTC7A, EEF1G, METTL25B, UBE2D3, ODC1, FAABTP, TBC1D23, BCL2L11, NUDT22, COA1, SEC14L1, NDUFAF3, ITGB1BP1, H4C16, NREP, TOGARAM1, PHYKPL, RPTOR, MCM7, INPP4B, MDM2, TMEM187, HSP90AB1, NCOA4, FHIT, PGS1, ADORA2A, SINHCAF, NKTR, BACH2, CISD1, NAA30, CHST11, PATZ1, CKB, OXSR1, IL17RE, ZNRF1, FLOT1, ZCWPW2, MRPL38, PPP1R7, USP20, RUNDC1, SNAP23, ABCC10, DENND10, PSMA1, MEF2A, TP53INP2, PMS1, ACTR3C, FADS2, U2AF1L4, SERINC2, EMP3, TNFAIP8, LRRC23, SLC12A4, APC, SNAP47, DEDD2, NFATC3, ATF7IP, NUP214, MSH3, SSBP4, RNF123, OXR1, PRPF40B, FAM174C, QSOX1, CHMP7, ADCK2, IGFBP5, PABIR3, ZC3H14, YWHAH, TP53, CORO7, RIMKLB, TRIM39, BSCL2, MKNK2, RAB37, MAP2K5, RDH10, TEX264, CDC25B, PRELID3A, PDIK1L, EPAS1, ASH1L, ARHGAP26, P4HTM, SRSF5, SLC43A1, SIDT1, ZNF274, TSHR, TOR1AIP1, GRK6, HMCES, LPGAT1, RBBP6, ALYREF, CMTM8, ASRGL1, ALG1L2, WDR27, RAC2, PIH1D1, SSR2, MUTYH, DHPS, CHI3L2, SPG7, MTHFD1L, CCDC88A, SLK, TOM1, TMEM33, TCF3, CNTROB, ELF2, GATA3, LARP1B, POLR3G, SIRAL2, ATE1, PCSK4, VAV3, RALY, CCNG2, MDC1, CLOCK, PCGF5, NFKBIL1, PLD3, MAGIX, CBFA2T3, CAAP1, TSC22D2, FXYD5, MTNAP1, TAB2, RGS3, LARP4, NBEAL2, HSPD1, HSP90AA1, CCDC77, PRR5, TMEM91, CREBRF, KLF13, IKZF1, NARS1, SIL1, STAG3, PFKFB3, SMIM19, DUT, VMP1, IMPDH1, ARMCX3, C12orf42, DGKZ, DRAM2, COQ7, MIA3, RCC1, CDV3, RBM38, RALBP1, HMGB2, S1PR3, TLE5, NOSIP, MYL11, KDM6B, SLC4A8, GCHFR, STK11IP, TXNL4B, KRIT1, PARL, C4orf33, RGP1, ACACA, RRBP1, PAFAH1B1, ETV5, NARF, GPR146, GALT, SFXN3, PRRT2, SAMD3, ARK2N, DMAC2, SIGIRR, ARL6IP4, SNED1, SCRN3, RNH1, ESRP2, NOL4L, GMPR2, DNAAF5, FOXP1, RFESD, ZNF821, CHD9, RAPGEF6, BRF1, SEPTIN9, TSPYL2, FIS1, CDADC1, PEX5L, C19orf25, LRRC28, WBP1L, TNRC6B, DDIT4, LGALS1, CCDC90B, ACO1, CCDC57, ZP1, FOSL2, DUSP28, C5orf24, MRPL18, MFSD11, FAM216A, ELOA, RAB34, NQO2, FBXO5, ARHGEF1, DDX39B, TXLNA, CPNE7, TNPO3, MYOM2, OARD1, TMSB15B, SLC4A1AP, CDK13, RBCK1, KARS1, AATF, NDRG1, MYB, DZIP3, STAT6, CD1E, DDX19B, TBC1D1, TCEAL1, FAM120AOS, PCDH9, MANF, RSAD2, HM13, TTC9C, MBD6, MCPH1, UBA5, ATRIP, EFNA3, ACBD5, MAN1B1, DEAF1, UBE2F, NR1D2, CUL9, RBM6, FANCA, PALM2AKAP2, KDM8, LMNA, CNPY4, ACOT2, GM2A, GLUL, CDKAL1, ZNF24, BRD3, MYL6B, TINF2, DNAJB6, MZT2B, ORC3, TMEM42, SLC27A1, EPB41L5, KMT5C, DHRS13, SF1, HERPUD2, AGPAT1, BACH1, DNMT3A, ADGRG1, MAST4, UNC13D, STOX1, KDM6A, MTHFS, EIF4G2, WRAP53, PDE8A, ATP5PF, SLC9A6, NDUFAF6, TPR, CNST, MAX, CDKN1B, CBX5, OTUD4, ANKRD54, ACBD4, SLC38A1, MZT2A, PDE4DIP, GSTZ1, SLMAP, GTPBP1, MIGA2, TBC1D31, DXO, LPP, WAC, MINDY2, TMUB1, GPR137, ILK, SECISBP2, CNPPD1, CENPT, XIAP, DGKE, RARG, CABIN1, TNFRSF4, PHF8, KAT5, MIER1, FKBP11, FOCAD, BRI3, PLEKHA2, MAP1A, ZFAND2B, BCAS3, PHACTR1, RSRP1, BAHCC1, PRPF40A, RCCD1, SPHK2, SLA, RBMS1, FYN, TADA3, HNRNPH1, USE1, JARID2, DNAJB4, KDM2A, ADARB1, NAAA, DDR1, ACTN2, AFG2B, ZMYM3, SLC35C1, TMC6, PRR14, INTS10, ZNF394, CYTH4, FKBP8, ZNF146, PEX5, GAS2, ZNF800, FAM76B, SAMD13, ZNF846, ARSG, ARHGDIB, MGRN1, MRPS24, FAM222B, UPF3A, APBA2, DIPK2A, ACAA2, RASA4B, PARVB, KDM3A, RORA, FAM107B, VPS26C, GLRX5, MTIF3, CASP7, FAM110A, HLA-DPB1, PTK7, ALG1, ATP5ME, CMTM3, WDR74, DCTN4, ANXA2R, UNG, CATSPERG, WARS1, SESTD1, H3C6, TRIB2, DIAPH3, TCEAL9, MICAL2, TAF6L, LDLR, DGLUCY, CORO1B, ENOSF1, LYRM1, PPAN, ANKRD37, HTATSF1, ARL4A, SYS1, FNDC3A, CDK2AP2, METRN, BAZ2A, PKIB, COPB1, PLEKHA5, MYO19, USP32, RBBP8, POLR2H, PPP2R5C, ZFAND6, AR, CREM, ACTG1, TMEM102, UBC, ACSF3, UTY, PACS1, SPAG1, JAK2, EIF3B, PAM, PDE7A, METTL15, FAM156A, LDLRAP1, HDAC6, ZNF701, PIGX, FAM114A2, RFTN1, NRIP1, STAT3, APBB1, C2CD3, KDM4C, SLC2A11, TCF7, WTAP, ZBTB38, FEM1B, SCP2, CACNB2, PSEN1, SNUPN, SRSF11, ADM, CCDC66, DRC8, LAIR1, SPON2, RHOBTB2, IRAG2, RPS6KA1, CARS2, PTGES2, CAND1, RALGDS, HEXD, CDK8, MTSS1, LMO7, SQLE, RALGAPA1, ATL1, SPACA9, OSGIN2, LMO4, FOXP3, CRELD2, CCDC157, SLC25A42, ST3GAL3, ZFAND5, SETD9, RNF150, NCOA7, ALDH5A1, BCOR, SFXN5, CHMP4A, SLC18A2, STIM2, ABCD1, MARK2, ZNF395, SOCS7, LOC112694756, NSL1, TMEM143, CACNB3, SGK3, EIF5, HTRA2, ZFPL1, CCNDBP1, ACYP2, SLC12A6, WDR83, ZNF444, PAK1, SPATS2L, TBCE, ATRAID, P2RX5, FNIP1, NET1, BOLA1, UGP2, GNB2, SLC35E1, ABHD3, NFATC1, GUCD1, SPEF2, PRMT7, DPP4, MAP1LC3B, PEX12, BIVM, TOP6BL, TTC14, NAA35, TANK, LLGL2, COQ6, MIDN, APBB2, DCAF11, ARID4B, STXBP2, NAPG, ATP2C1, CD2AP, GATAD2B, BCL7B, CNDP2, DTNB, GSE1, CLK1, CXCR6, TRNT1, NACA, PTK2B, MMADHC, TP53I13, ITGA4, ZHX1, DENND2D, SIN3A, PABPN1, TLK2, CERS6, IFI16, CDK16, DCAF13, METTL21A, ZNF771, SKIL, RABGAP1L, PIK3CD, ST3GAL1, NAPA, PBRM1, CDK17, DOCK9, BORCS5, SUCLA2, PSTK, ZNF37A, LYAR, CHKB, UPRT, TMEM63B, SLC3A2, ABL1, RELCH, PHF23, DIS3L2, HOOK2, LIMS1, NFIC, SUSD4, DMTF1, KLHL26, C1orf162, BZW1, UQCC6, TACC3, PSME2, ADK, GPC3, MEST, GNAS, CSK, TRABD, NUDT6, NAA38, SNRPA, ZMIZ1, IKZF4, PRDM4, PPM1N, TRIM8, PEX14, BTN3A2, ZFYVE19, ST3GAL5, SPRTN, PTP4A2, GPR137C, CRKL, LRRC14, BTBD3, CCM2, PBX3, MLX, E2F8, STAG2, VANGL1, MED9, CAPRIN1, LSM2, FRMD4A, FBXL5, CASP8, RNF40, FAM217B, IPO4, MACF1, AXIN2, B3GALT4, STK24, SH2B1, INTS8

Column: 41467_2023_42636_MOESM9_ESM.xlsx-12w_Vs_30m_Tcell-GeneID
Caption: 11-week vs 30-month and 12-week vs 30-month (FDR < 0.01; Fig. 6C, Supplementary Dataset **S5)**  Supplementary Dataset 5
Genes (962): TNK2, SCFD1, MACIR, FHIT, RBPJ, IMPDH1, ZNF800, HNRNPH1, HMCES, MXI1, EEF1G, SFXN5, BANP, ATRIP, NSMAF, GSK3B, SH3TC1, ARL6IP4, YIPF6, ABHD14B, RALY, FOSL2, FCGRT, CNDP2, SRRT, STXBP2, MFSD12, CLDND1, ABL1, NET1, GATA3, DGCR8, FKBP8, FBXO5, PCF11, ZMIZ1, ESRP2, SCYL1, PRDM2, ATL1, CXXC5, CLCN3, OSGIN2, TXLNA, MAEA, ZNF276, DHRS13, BSG, CCDC88A, TTC39C, NSL1, STK24, PDXK, HLA-DMA, TRABD, KIAA1671, TNFRSF25, AHR, ARHGAP26, IGBP1, LRRC8A, MAZ, PPP1R18, FBRS, PACS1, SYNGAP1, PAK1, E2F3, WAC, CCDC9, RCC1, CBFA2T3, PATZ1, BCL7B, CACYBP, CHI3L2, EIF3B, ING3, PABPN1, MARK2, ARID4B, POLR3G, HHAT, ALYREF, OXSR1, MRPL40, RASA4B, RBM38, SLC29A1, ABCD1, P2RX5, TTI2, UBE2E3, RELCH, BRF1, BACH2, FAM120AOS, RNPEPL1, SLC38A1, ANKRD12, SLC12A4, CEP63, EMILIN2, SLC16A3, MAN1B1, CCNDBP1, DPY19L3, ZHX1, TARBP2, CXCR6, DNAJC21, SPAST, RNF111, TAB2, CCDC157, DZIP3, DLG1, RGS3, ZCWPW2, DUSP28, CHD4, DEAF1, PPT2, GPHRA, LDLRAD4, DCAF13, HLA-B, CLASRP, PCGF5, PLCL1, EBAG9, SET, RIC8A, EMP3, ABHD3, ASH2L, CUL4A, MAGIX, NAA35, LMO7, HACL2, STAT5A, RIPOR2, NT5E, CRADD, ZNRF1, HTRA2, TLK2, TRANK1, AEBP2, FNIP1, MYB, TSEN34, EFCAB5, MAPK7, C1orf162, PPIG, ERCC6L2, UBE2D3, ODC1, TXNDC12, SIGIRR, TMEM33, VPS26C, MRPL38, ZFPL1, NOP2, SYCE1L, SLC39A1, TESPA1, CHD9, PPP2R5C, SECISBP2, NBEAL2, SETD9, PTPRM, BACH1, NDRG1, RFTN1, SZRD1, ATP5ME, H4C16, U2AF1L4, DIXDC1, KDM2A, GABPA, INF2, C2CD3, TMEM143, ALDH5A1, PGAP2, SLC37A1, LDLRAP1, PCNT, DGKZ, ZNF584, ORC3, CREM, NR1D2, MFGE8, ZFYVE19, PLEKHA2, STAT3, ETV5, NARF, ALG1, LRRC28, LGALS1, DARS2, FKBP2, TMC6, CHMP7, MKRN3, CMTM3, ZNF771, PRR5, ZFP90, RIPOR1, TTLL5, TJP2, SPHK2, DDB2, PPP3CC, ZNF821, FAM107B, RAE1, RHBDD1, LYRM1, RAPGEF6, MOSPD3, SLK, CCSER2, CNPPD1, NAP1L1, KDM4A, SOCS2, PSME2, RUBCN, SPECC1, SLC30A7, CDK2AP2, NAPG, FAM171A1, ARMC5, MRPL51, MYL6B, EFHC1, MICAL2, KANSL1, MIA3, SF1, PTP4A2, PCSK5, TBC1D1, CELF2, FRMD4A, FNTB, TANGO2, SLC25A37, FLT3LG, DRAM2, CDR2, POLE4, GNAI2, ST3GAL1, HM13, TBL1X, S1PR3, CRELD2, MARS1, ATF7IP, GPRC5C, DOCK9, STAG2, NUP214, CATSPERG, ZDBF2, MANF, DMAC2, TCEAL1, ATOSA, NACA, MSH3, SPACA9, KLHL8, SAMD13, METTL21A, HIPK1, INPP1, ADARB1, ELOA, BRI3, MAGED2, B3GALT4, USE1, ZNF146, ZNF274, CAMK2D, PHF12, ACOT2, TOM1, SPATA13, FGD4, EIF4G2, CCND3, HEATR3, NFATC1, SIDT1, TTC7A, ZNF24, PRRT2, TDP1, ARL4A, FAM120A, RNF123, POLR2H, FNDC3A, TRAPPC10, IRAG2, WNK1, SLC12A6, CREBRF, PPM1K, TBC1D31, ACBD5, TECR, FMC1, KDM6A, CASC3, CYB561D2, SPEF2, BAHCC1, CLOCK, BSCL2, JADE2, RAB37, FAM216A, PAFAH1B1, SYS1, MAP7, SLC9A6, ARHGAP25, BCL2L11, ESYT2, RALBP1, RALGAPA1, G3BP1, ZBTB38, POLR2M, SLC3A2, ATM, METTL8, EFNA3, SEC14L1, PRICKLE1, PEX5L, INPP5F, SNTB2, MYADM, PPP1R7, SLC25A25, CARS2, LSR, ITGA4, ALG13, RSAD2, DHX30, GLRX5, PRDM4, SQLE, HSPE1, ATP2B4, ACTR3C, NDUFC1, SSBP4, CALM2, RASA1, DSE, LIMS1, ST3GAL5, LRRC14, NR3C1, GGA1, EXOC3, OXR1, RAB30, HSP90AA1, SAMD3, PDE4D, BIN2, AR, HEXIM2, MRPS30, STK35, INPP4B, REST, NUDT22, UNC45A, ACYP2, PLEKHG1, STIM2, RBBP8, MAP3K8, ZFAND6, FARP1, SCP2, TBC1D22A, CLASP2, TCEAL9, PDLIM2, SINHCAF, MCM7, RNF220, TIAL1, PRKCB, WRAP53, SMG6, NDUFAF6, CYB5D2, BOLA1, VAV3, LMO4, UBE2F, LARP4, POM121, TMEM254, TFCP2, WDR44, TM7SF2, SLC35E1, TMEM187, SNRPA, ZNF37A, PHACTR1, NAA38, GNAS, PRKACB, UNC13D, DRC8, RCE1, AMPD3, ADORA2A, ARID4A, ACBD4, SYTL3, ZNF580, HLA-DPB1, ZNF143, EEF1D, ARFGAP1, ZEB2, FOXP1, METRN, DDX39B, APTX, TAF6L, LZTFL1, H3C6, CENPO, RAC2, AP3S1, ITGAE, TBCD, OSBPL9, MRPS34, FYTTD1, FAM228B, PKIB, ARMC6, ADAM10, MTHFD1L, RNF150, DGKA, LAIR1, APBB2, ZNF43, NSD1, RBBP6, NIP7, FBXW7, CEP128, FGD3, SPART, IL17RE, PBRM1, SLC2A11, AKAP12, ARSG, FARS2, AKAP13, TINF2, HDAC7, CEMIP2, PSIP1, GRAMD4, PGS1, E2F8, RNF44, PCSK4, TMEM170A, BCOR, PRELID3A, STT3B, TACC1, VMP1, ACACA, RIMKLB, ARID1B, NXT2, CSK, LRRC8D, AUTS2, DNAJC27, NAA30, LCOR, TTLL3, PKN1, SNED1, SLMAP, PALM2AKAP2, NREP, PHYKPL, MAPRE2, RPTOR, FAM110A, CCDC144A, HEXD, TCF3, HSPA8, ACTN2, ARID5B, LIMK2, MINDY2, TCEA2, RGS12, NQO2, MED11, RBM22, HOOK2, ZNF736, DPH3, PNRC1, CDK17, SEPTIN9, OCEL1, FAM114A2, NFIC, DDX11, MTX1, HDLBP, ZC3HAV1, PDE4DIP, CCM2, LAIR2, DPP4, GAS2, ABCC10, TTC31, FIS1, FOS, CDK13, SEC23B, CCNG2, PSEN1, LYSMD2, ANKRD54, TNFAIP3, TNFRSF4, ST6GALNAC6, TXNL4B, ZNF395, PIGW, STK11IP, MEST, YWHAH, SLC39A9, ADAR, PANK2, PPM1N, PLXDC1, LBH, ZBTB35, DLEU7, CNTROB, PRDM1, MIDN, GPANK1, VAMP8, ASXL1, EPC1, HK1, CHKB, TBCE, LMNA, IRF8, MED9, SRCAP, NKTR, WDR74, FOXO4, CYTH4, SLC4A1AP, REPIN1, AFF1, RGP1, DUT, GTF3C5, BAZ2A, MYO19, GMPR2, IFI16, ATP2C1, ST3GAL2, SAC3D1, ST3GAL3, RUSC1, PDE7A, IPO11, RDH10, TNRC6B, CACNB2, ETV6, HTATSF1, NCOA7, RALGDS, SNUPN, MCPH1, SPATS2L, KRIT1, BCL11A, SERINC2, NAA60, NAAA, ITPKB, MSL3, MRPS24, MYL11, MAP2K5, BIVM, MYL12A, CHD3, NOSIP, DPH1, GATM, LYAR, HERPUD2, TYMP, TP53I11, CEPT1, PDE8A, TGFBR2, COA1, MSH5, GRAMD1A, NEXN, BROX, UGP2, DTNB, PHF23, BRD3, CDKN1B, PRKCZ, TOP6BL, LANCL2, GATAD2B, TANK, DXO, LPGAT1, DGKE, LOC112694756, ZBTB10, GSN, CENPS, FAM53C, USP39, SIT1, IRF9, CCDC90B, EEIG1, ADK, PTBP3, SULT1A1, SPAG1, CDC42SE2, KLRG1, TBC1D23, IKZF1, RPS25, SPINT2, TAF8, ERLIN2, UBA5, PPM1M, TACC3, CDK16, SCRN3, CNPY4, HMBS, RNFT2, RHOH, YY1AP1, DIP2A, SLC25A42, OXLD1, MTHFS, TADA3, SLC4A8, BBX, MIGA2, CFAP68, CACUL1, NABP1, MBD5, MAP1A, NRIP1, TRIM2, RANGRF, ACSF3, THEMIS, TBC1D10C, PIH1D1, ACAA2, TBC1D17, SFXN3, SLC35C1, BFSP2, RNF40, UMODL1, TSC2, TRIM13, GM2A, KDM4B, STIM1, TBXAS1, DNMT3A, CERS6, CTNNBL1, PMS1, NOS3, LRRC23, FAM76B, ZNF701, USP32, MZT2A, SPG7, PRR14, RUFY1, NFE2L2, MICB, RTN4, CFLAR, CPNE2, CUL9, ANKRD37, SLC25A38, ITGB1BP1, HSP90AB1, RABGAP1L, TNFSF13B, MIER1, LRIG1, MTNAP1, PIK3R1, APBA2, TMSB15B, TCF7, MAPKAPK3, SIRAL2, OTUD4, SLC27A1, STARD3NL, COPS7B, SLC25A45, PIGX, GRK6, CDV3, DEDD2, KLHL26, XRCC1, DOCK10, CISD2, DIPK2A, EML2, ZNF444, GUCD1, PLD3, C19orf25, MCRS1, TPR, LNPEP, STK16, ZNF518A, NAPA, CTNNB1, SMG8, METTL15, RSRP1, MMADHC, DCTN4, PSTK, DDX19B, FAABTP, MUTYH, SMC4, MBOAT7, RNF167, PPP1CB, CHMP4A, KCNAB2, TSC22D2, CD2AP, LCK, UBALD2, MACF1, AATF, ATXN2L, HDAC6, CMTM8, LTBP3, DMTF1, MKNK2, TRPT1, DNAJB6, TRIB2, PRPF40A, NOL4L, TOGARAM1, SLC50A1, RPL7L1, MAT2B, CASP8, TRIM41, LHPP, PCDH9, SIN3A, ZFAND5, LIMS2, RHOBTB2, SKIL, TRIM8, WDR83, DCAF17, DDR1, SSR2, EPS8L2, ADCK2, S1PR1, ANTXR2, TSC22D1, KAT5, ZFAND2B, MMRN1, CAAP1, WTAP, MYNN, MIB2, BORCS5, PDCD10, SH3BP2, AGPAT1, TSPAN14, ELF2, VGLL4, ARHGEF7, EXTL2, CBX5, CORO1B, SMIM19, PTK7, SSH2, CEP57, CCDC77, RRAGB, PSMA1, NSFL1C, PABIR3, G3BP2, NARS1, JARID2, LEF1, SLC43A2, VANGL1, DENND2D, S100A4, SEPTIN2, PEX12, PDE6B, GSTZ1, ASRGL1, SNAPC2, NUDT1, SIL1, TTC9C, PRXL2B, SGK3, PHF8, DDIT4, FBXL5, FAS, SPNS3, RERE, FOXJ2, APBB1IP, SMARCA2, SESTD1, TLE5, RBM6, SPRTN, TPM4, CPNE7, P4HTM, LARP1B, YIPF2, PLCB1, EIF5, CLN6, BMPR1B, GADD45B, NDUFAF3, UNG, MRPL18, ADM, BLOC1S6, FANCA, FYN, RCOR3, ESRRA, ABCA7, ING2, LDLR, CABIN1, FGGY, BTBD3, CAST, PBX3, GNB2, MFSD11, ACLY, TGIF1, RPL23, TRIM47, FEM1B, MVB12B, UBXN2A, CNST, RPS6KA1, C1orf54, ARPC4, VEZT, HSCB, STOX1, SRSF5, NEIL1, BTN2A1, WDR5, METTL17, SLF2, DCAF11, KARS1, GRAMD1B, ACAT2, ARMH1

Column: 41467_2023_42636_MOESM9_ESM.xlsx-11w_Vs_12w_Mesen-GeneID
Caption: 11-week vs 30-month and 12-week vs 30-month (FDR < 0.01; Fig. 6C, Supplementary Dataset **S5)**  Supplementary Dataset 5
Genes (5): ISLR, AKAP12, NFE2L2, IGFBP3, PMP22

Column: 41467_2023_42636_MOESM9_ESM.xlsx-12w_Vs_30m_B-GeneID
Caption: 11-week vs 30-month and 12-week vs 30-month (FDR < 0.01; Fig. 6C, Supplementary Dataset **S5)**  Supplementary Dataset 5
Genes (5): ANKRD37, SLC16A3, CD53, HLA-DPB1, TCTN1

Column: 41467_2023_42636_MOESM6_ESM.xlsx-T_cells-Dataset_S2_Genes_with_significant_differential_usage_of_alternative_TSS_between_NPC_and_NLH_in_various_cells
Caption: differential usage of alternative TSS between NPC and NLH (FDR < 0.01; Supplementary Dataset **S2**)  Supplementary Dataset 2
Genes (256): ST3GAL1, SIRT1, LPXN, KDM2B, RPA3, NOS3, PHF23, THEMIS, SET, RNF19A, RBL2, SRSF11, TTC38, SLIRP, KLRG1, UNC13D, ZBTB38, FXYD7, CRIP1, RGS14, NCAPD2, PRDM1, CELF2, SEPTIN2, LST1, BLM, IKZF1, DHRS4L2, BTD, PFDN6, CCM2, ADORA2A, ZNF580, SSH2, NOSIP, ITK, RIPOR2, GLUL, MFSD11, TRMO, PPP1R3E, MAP3K8, CREM, CRIP2, PTK2B, ARL4A, TNRC6B, RIN3, MAP3K4, MAST4, CAMK2D, BSCL2, ST7L, DNASE1L1, TAFAZZIN, FIRRM, MAT2B, ST3GAL5, DRC8, WNT10A, ITPR1, ZNF254, TRANK1, TRAF3IP3, TIGIT, RTKN2, USP1, CMTM3, ERI3, UGP2, QSOX1, CCDC66, SNX11, USP10, ZNF395, CFLAR, MNMIP1, INPP1, PACSIN1, LZTFL1, SH2B1, MED15, CISD1, NABP2, SYNE1, UBAC2, IL18R1, SLC16A3, APOLD1, DTNBP1, JARID2, BCAS3, GNB2, SIRAL2, PLCB1, BCL2L1, TNFRSF4, TRIM8, ITGAL, TSEN34, PRDM2, PTPN7, UTY, ARFGAP1, LEF1, ATG7, ARHGAP11B, DDB2, FAM107B, SYTL3, TBCD, IQGAP2, PRR5, C1orf54, SCML4, GCNT1, AFF1, CCND3, SFXN1, RNF167, SH3KBP1, PRKACB, ADGRE1, ARG2, RASGRP1, ARHGAP15, RUNX1, RALGDS, SMARCA2, GPSM3, ITGA4, SH3BP5, FBXL5, COPS7B, NDC80, SLC4A2, NET1, RAB11A, TDP1, DUT, LIMK1, SLC43A1, MCM7, NFATC1, ZNF584, MAGED1, CTSA, CD244, DGKZ, ATP2B4, TBC1D14, MAZ, GRK6, LDLRAP1, CCDC22, PTK7, MAD2L2, YME1L1, PTP4A3, GOLGA4, BCAT1, SINHCAF, CHMP7, BAZ2B, HSCB, PSMB8, NARF, DSE, KCNAB2, TYMP, APBA2, HYOU1, PDE7A, IMPDH1, STARD7, NCAPG, HIVEP1, NCOA2, PYCARD, TC2N, DRC9, DHX30, ARHGAP25, POLR1H, MGAT1, LIMS1, HOOK2, RUNX3, MAFF, DGKA, MSL3, SDCCAG8, NFE2L2, TNFAIP3, PRMT7, ST6GALNAC3, ATF7IP, RNF214, SPATS2L, MYOM2, SHISA5, ATP5IF1, PPP1R7, KRT7, GTF2H1, PIK3R1, MSI2, PPP1R12B, HLA-B, EOMES, RGS3, GOLGA8B, CABIN1, HDGF, CD226, DGLUCY, PTPN4, TLE5, POLR2B, SEC24C, MACROH2A2, MDM2, PER3, LDLRAD4, FAM111A, ZNF627, SAMD3, MZT2B, TSPAN14, RPS29, CUL9, RASGRP2, WDR83, PASK, ADD3, OTULIN, LIME1, PLEKHG1, NFKB2, EPB41, STARD3NL, METTL8, TESPA1, HDAC10, ZBTB35, PCGF5, STIM2, LANCL2, ERC1, HMGB2, RFXANK, TRIM69, BBX, STAT5A, FGD3, TP53I13

Column: 41467_2023_42636_MOESM6_ESM.xlsx-B_cells-GeneID
Caption: differential usage of alternative TSS between NPC and NLH (FDR < 0.01; Supplementary Dataset **S2**)  Supplementary Dataset 2
Genes (269): NAAA, PRR5, DSE, RPL23, STAG3, FRY, SLC1A5, SRGAP2, SPHK2, CCND3, GPATCH11, RNF6, GPT2, GRAMD4, E2F5, MYL5, BRSK1, SINHCAF, C1orf54, IL12RB1, RAB11A, RHBDD1, GNB2, STIM2, MYBL2, RNASEK, SMAP2, LBH, CNPPD1, CUX1, LILRB1, ZNF580, GSN, MYADM, DALRD3, QRSL1, CASP7, FCHSD2, CNKSR1, RCC2, PLEKHG1, DUT, PCED1B, STIM1, BCL2L1, PAX5, OXSM, COBLL1, SETDB2, SPAG4, GPBP1, CTNNBL1, TRAF2, TRABD, TPRA1, CFAP119, ACLY, SLC35C1, MZT2B, TGIF1, VMP1, SREBF2, ZNG1E, FCGRT, CCM2, NUBPL, MAP3K8, RPS6KA1, ANKRD37, RIC8A, UBE2E1, PLEKHA2, PHF14, SH3TC1, TYMP, NADK, IL6, TC2N, MYO19, GOLGA8B, SND1, DAAM1, CPEB4, VOPP1, ADCY7, MX1, RGP1, ACSM3, PARP1, SIRPA, TNFAIP8, DENND2D, PARVG, PLD3, PRDM2, RALGDS, DUSP28, NFATC3, CXXC5, SSH2, PDK1, GADD45A, UBE2F, FBXL5, RPA3, ARHGEF7, IL17RC, FAM228B, ACSF3, CLASRP, RASGRP2, SUSD1, ARL4A, ADAM28, SLC38A9, MVB12A, JARID2, HSPA4, ARHGAP9, BLOC1S6, CYBC1, EIF3C, DOP1A, SYK, ZNF185, SCML4, SEPTIN9, PTK2B, RINL, CISD1, ALDH5A1, MEI1, ARHGAP24, MKNK2, HOOK2, CD24, SIDT2, CDK14, SLC7A7, STAG2, ADAR, TBC1D5, KIF23, COL19A1, FAM177B, CREM, COPS7B, ATP6V1A, PIGP, ZCCHC7, TSEN34, ERC1, CD81, ATF7IP, TANK, SHISA5, MDM2, MAGED1, ARMC2, ATRIP, MTARC2, PHF21A, MBD6, CCDC28B, PSMB8, HDAC9, NFE2L2, PCIF1, CNDP2, KIF22, TMEM8B, NIN, PPM1K, SLC16A3, PTP4A3, DLAT, PSMC6, MSL3, DXO, CD53, FAM107B, LHPP, KNL1, SAMD4A, RNF167, GCA, RUNX3, RPS29, CD86, MTG1, TMEM187, SIDT1, LGALS1, HNRNPUL1, PRPF40A, TSGA10, PGAP2, DHX30, HM13, AP3B1, DHRS4L2, GGT1, PCGF5, BID, PDLIM2, RTN4, RHOH, PARP8, EHMT1, SLC29A1, AFF1, KIF20B, DOK3, IL16, TNRC6B, ZBTB35, PPP1R7, RCC1, ITPA, WDR74, TRIM69, TEX264, TATDN3, ZFYVE19, IL15RA, MARS1, SLC1A4, TRANK1, RSAD2, MX2, CRELD2, FNDC3A, MGME1, BANK1, CIITA, NEK6, YJU2B, MSH6, RABGAP1L, LMF1, DGLUCY, AKAP7, CREBRF, RFXANK, STARD7, ZNF92, EEF1D, CDK13, DNASE1L1, ZNF395, PTPA, BROX, CAMK2D, CPED1, APOLD1, CAST, RASSF1, LPP, AGFG2, KAT2A, EMILIN2, CFLAR, CTSA, ST3GAL5, OSBPL9, CHMP7, ST7L, BANF1, HSCB
